Source: Rummagene, which extracts columns of genes from supplementary tables. Genes are given as human symbols even where the study used another organism, and not in the table's order.

Genes (16): IL4, TNFRSF11A, MAP4K4, CXCL3, CXCL11, IL6, IL3, CCL2, CCL4, CCRL2, CXCL2, CCL7, CCL3, MAPK11, TNFAIP3, CXCL1
Column: antioxidants-08-00413.nxml--Symbol
Caption: USA. The Bradford Protein assay kit was purchased from Bio-Rad Laboratories (Hercules, CA, USA). **Table 1**  Name and description of the genesIL-1αIL-1βIL-3IL-4IL-6IL-12IL-16TNF-αCXCL1CXCL2CXCL3TNFAIP3TNFRSF11ACXCL11MCS-FCCL2CCL3CCL4CCL7CCRL2NFκB1NFκB2MAP4K4MAPK11Notch1Notch2

Paper: PMC6770173
